Paper: PMC12330344
Source: Rummagene, which extracts columns of genes from supplementary tables. Genes are given as human symbols even where the study used another organism, and not in the table's order.

Column: SIM-44-0.nxml-TABLE_4-Gene_1
Genes (23): APOC1 APOE CCL4 CD53 CDKN1A CMTM6 CTSL CTSS GM2A GPNMB HSPA1A IFI27 IFI6 ISG15 LAIR1 LIPA LITAF NFKBIA NR4A2 PRNP RNF213 SLC16A3 SRGN

Column: SIM-44-0.nxml-TABLE_4-Gene_2
Genes (17): C1QB CCL4 CTSS FABP5 FCGRT FOSB KLF6 MCL1 NFKBIA NR4A2 PILRA PPP1R15A RAB31 SCPEP1 SGK1 SH3BGRL3 SRGN
